Paper: PMC3999108
Source: Rummagene, which extracts columns of genes from supplementary tables. Genes are given as human symbols even where the study used another organism, and not in the table's order.

Column: pone.0096184.s012.xlsx-Sheet1-Gene
Caption: with 1,25(OH)2D3 [7], 179 (43.9%) are located within the 1,599 VDR containing chromatin domains (**Table S4**)  Primary 1,25(OH)2D3 target genes are enriched with VDR containing chromatin domains. The 408 significantly up-regulated primary 1,25(OH)2D3 target genes in THP-1 cells [7] were classified by their location within one of the 1,599 VDR containing chromatin domains or even within those containing a master VDR site. For further evaluations, the distance to the closest VDR domain and the closest VDR master domain are indicated.(XLSX)  Click here for additional data file
Genes (370): LAPTM5 EPN2 ZFAND5 ADCY9 CRISPLD2 VPS11 CCDC154 ADORA3 CDK18 CMTM3 ITSN1 AKIRIN1 GABRG2 PFKFB4 EBF3 DNAJC25 FIP1L1 SLC27A2 RALA NRROS PDLIM1 COTL1 AXIN1 SAT1 GRN TXNRD1 RACGAP1 ITPR1 NLRP12 PLD4 TXNDC11 PLAU PDGFRL GSE1 CFLAR WDSUB1 ASAP2 AMY1A ROPN1 GLIPR1 OCEL1 PRKCH DNASE2 CCDC83 AMY1C PRMT9 ROBO3 NCF4 NMNAT2 CAMP USP13 TXNDC5 ZFP36 PLEKHG2 CRYZL1 RASSF4 VRK3 MAD2L1BP IRS1 VAV1 SEPTIN3 FGD3 MKKS FAM217B LRP8 ARHGAP24 NRIP1 SEL1L3 VPS37B BARX1 MYBPH EIF3H MAF ADAMDEC1 CD244 SHE PPP3CA DCTPP1 MED8 APCDD1 RHOC CPNE2 IPCEF1 SYT3 SEMA4B GJD3 BHLHE40 PHKA1 PLEKHO1 OXCT2 EHD1 TRIM38 DDIT4 EVL NFATC2IP CCR1 AMY1B DENND1A FOXF1 TFE3 SLC23A2 ADA2 LGALS9 NAPRT FAM89B CLEC3B KCTD12 MAML1 VCF2 RAD51B PKDCC ZC3HAV1 NCF2 ATR CCDC92 LAG3 GPRC5C CAPN12 THBD TLE4 HSF1 SULT1C4 SP100 KIAA0319L ITM2C GAS7 PDPN FRMD4A GNS ITGB5 ADAM19 SPATA20 KCNK13 ITGAM CD14 VPS4B PPIP5K1 P3H1 DUSP10 LGMN ARL5A SEMA6B UST PDGFC LPGAT1 RGN CPEB4 ANKRD10 FAR2 KYAT3 H2AC14 TSPAN18 LRCH4 FAM43A SIRT4 CEBPA PDZD7 DBNL ABHD8 GMPR SLC27A1 NCAPH LRRC3B ZDHHC18 NAPSA DENND6B SEPHS2 SPRED2 WDR55 DST PMP22 CXCL8 C12orf43 UQCRFS1 TBC1D2 PPP1R1C SCIN LRG1 LFNG CRISPLD1 MSL3 RPS18 ELFN2 MAP4K1 LRRC8A VAMP5 ZNF641 SLC37A2 KCNK5 FBP1 PLGRKT NHERF1 RUNX2 TDRD10 CHSY1 CACNB4 HDAC1 ZMIZ2 STX11 LHX2 WHR1 GOLGA5 PPP1R18 ACSL1 ATG9A SFT2D1 PAK2 PNOC TESPA1 TNS3 NSMCE3 VPS26C MCTP1 IRF8 ATP6V0B SMIM3 FGR CD93 PPP1R16B KLF13 IRF1 TBX15 OLFM1 GALM ROBO4 PPP1R27 ARHGEF2 SLC25A20 CYTH4 ADH5 IFNGR2 RAB24 FXYD6 PCBP1 TMEM243 CCT7 ABCB4 MAPKAPK2 NT5DC3 FUCA1 PRICKLE1 PYCARD GPER1 NAAA C2orf69 NTSR1 TM6SF2 TMC6 CSF2RA B3GNT8 CELF6 NCOA4 CRACR2B SCPEP1 PRPF40B RND3 SH3PXD2A PNPLA1 ELL GPR84 BLOC1S5 CHST3 NOD2 H2AZ2 CLCN7 ALOX5 PTAFR MARCKS CUL1 SEMA4D CXCL6 SMPDL3A CARD19 NFKBIA LRRC25 ST3GAL1 SLC43A2 SEC11A HBEGF RGS12 ENOX2 VWA8 ARHGEF16 RPS19 CDKN1A CHMP6 SLC7A2 TEX264 SPSB1 BRPF3 GADD45B INPP5F TUSC1 ELAPOR2 TPRN MAP3K4 LTC4S CLMN BAG3 MED29 P2RX7 PREB C2CD5 LAMB3 EFNB1 CITED4 SLC26A6 TMEM37 NINJ1 INTS9 PPP1R3D LMO3 UHMK1 ZMIZ1 PIP5K1C MYO9B NAMPT P2RX4 ELF4 RHOBTB3 SFXN4 TOP2A ZNF589 DONSON PTK2 BCL6 TRAF3IP3 DZIP1 POU4F2 TREM1 ZCCHC24 NRXN1 F12 OSM MXD3 KCNF1 ENTPD7 EPN3 ADAM28 NDRG1 GZF1 CCDC50 EXOSC7 NFE2 TIPE1 OSR2 LILRA1 ANO6 TBC1D13 RXFP1 GOLPH3 CEBPB NUMA1 P2RY8 FRAT1 OR5AS1 DMRT2 LILRA3 G0S2 SLC31A1 THG1L FZD9 MUL1 USP2 DMXL2 ANGEL1 SGIP1 IL27RA ELL2 PLEK
